Paper: PMC12502788
Gene lists read by software from the paper's tables and supplementary files (Rummagene). Names were converted to human gene symbols, whatever the organism studied; row order is not kept.

Column: spectrum.01755-25-s0006.xlsx-Gene_target_BTA-miRNAs-Unnamed_1
Genes (270): SLC52A3 PACSIN2 DDX23 ATOSB DNAL4 TMEM185B BPIFB1 DDX5 ESR1 RAPGEF5 TM7SF3 SEMA6C NOL6 PARVB SHB MLLT1 CRK COL8A1 HOXB5 TNFRSF11A ZNF496 CCDC13 PIGN AKAP10 STARD3 COL8A2 RASGRP3 DUS2 VIP PGM5 GZMM SRGAP2 TSSK3 NDUFAF5 CAP1 GMNC RO60 SPAG8 SCG3 NCOR1 CEP135 TRIOBP MVB12B ROR2 TCN2 ELL2 KANSL2 MAPK9 CHRNA4 NET1 TTYH3 LHFPL4 ARHGEF3 MOCS2 RIMKLB ASB6 EPB42 SLC22A5 EGFR IPO4 AP2A2 SLC38A7 VPS26A SEPTIN11 RWDD2A SEC23A PPP1R3B TMEM63A FCER2 LY9 CDPF1 CCDC174 NRDE2 PPEF1 CTTNBP2NL RAB11FIP5 MIEF1 GON7 EDEM3 FYCO1 ATG10 OPALIN FBRS CLEC6A PNRC2 RAB7B IL21R SNF8 ARHGAP17 CELF4 MLLT3 C7 CIDEA ANGPT2 SEC16A TLCD3A CELF1 UBE3D DCX CHFR CCR9 SLAMF7 WFIKKN2 TM9SF3 HLTF HMGXB3 USP28 TMEM167B LSAMP HOXA6 CDC42EP2 VSNL1 SLC39A14 SYT17 CLASP1 ZNF329 AQP1 SH2B2 GP2 KLHL20 CCDC117 PYCR3 NIT1 CD27 R3HCC1L TCHP HDAC8 SEC14L4 MYCT1 RGR RGS4 PTCD2 RNF145 MAP3K11 PIEZO1 SPOP NOSIP TMED1 TIGIT FIG4 WASHC3 CAMK2A TMEM150A HNRNPDL ELF2 RTEL1 GATB LEO1 GDF2 FAM117B TMOD3 UBQLN4 WDR82 SMARCB1 HABP2 GPR68 EEF1E1 FBXO17 MYO3A S1PR3 TACO1 NAXE APBA2 KCTD7 TRIM36 KCNAB3 CUTA GPR158 SCIMP SOX7 XPA PIGR ARRB2 NEK6 RGS3 RAP1GAP2 TAX1BP3 CNTNAP1 EPHB3 ZFP36L2 AP4B1 RALGPS1 NCBP1 ANGPTL2 RBM15B UBE2QL1 AMIGO1 HOMER1 PRELID1 UNKL SLC2A1 NGFR ZFP30 SGMS2 RUNDC1 GOLGA5 EPB41L5 CCDC186 DDX39A SLC6A15 RDH12 GDI2 SPINT2 TYROBP HHEX ZCCHC3 FOXP4 RAP1B ZSCAN12 RCE1 POLR3A NOTCH3 HLA-DOA VMA21 PHTF2 ALDH8A1 ANKRD6 NUDT5 CALU PLEK2 SMCP TMEM87A PCMTD2 PIP4P2 TBX2 HPGD LCLAT1 LAD1 CC2D1A SLC31A1 SLC25A48 ZNF548 CDH1 XKR8 SKP2 PRELID2 USP12 FEZ2 PIP4K2A MAPKAPK3 TASP1 MYCL CYYR1 GLO1 MCM3 ALDH5A1 ISL2 SLC35G1 CHMP3 SLC39A11 HMG20A UBLCP1 GINS4 NARS1 SLC12A5 GAP43 ARSB KITLG LAMB1 CIMIP1 PLD5 ZNF106 SULT1B1 APLF KCNN4 KLHL13 ARAP3 SIT1 GRIA2 PSME3

Column: spectrum.01755-25-s0006.xlsx-Gene_target_BLV-miRNAs-Gene_symbol
Genes (932): ADGRG5 SH3BP5L AOC2 NELFCD BEND7 RAB31 BARD1 MSRB1 STMN2 ALG2 CCN4 CALHM4 QSER1 KLHL21 FAM162B MPZ CTF1 ATPSCKMT SLC35A4 SAR1B ERICH5 STRN4 APMAP CCDC9 CHEK2 RSPO3 MAP4K1 SLC12A9 GRAMD1C CST3 DLG5 WDFY2 KDM6A RNF157 ATP6V1D MPI ZFAND2A LINGO1 IQSEC2 ARMC6 TSR1 RGS19 AP1S1 TNFRSF1A PI16 STK38 NFATC4 BAG3 AP5B1 XCL1 CRYBG2 GNB5 WIPI2 LDB1 IQCE ORM1 USP20 RNASET2 SCN8A ZNF827 RIOK3 GAB1 SCN3B ZNF507 SYNGR2 MAP2K5 PLXNB2 ZBTB8A FAM174B ANK3 UPF3A ITGB5 TMEM184B ING5 UBE2C PDLIM3 HOXD11 RTCB PMPCA NOL4L TMEM63B PTDSS2 MRO SLC16A2 DTX4 WNT10A NPL OTUB2 NCALD TNS3 ABCD1 CCL22 NALF2 DNAJA2 TXNRD1 RAD23A GNE P2RX5 B4GALT1 PPP2R5B H3-3B PUS10 UBTF MLPH TMEM86A EPB41L4A NMNAT1 TP53INP1 AHCYL2 CDKN1A RAB18 PHOSPHO1 FBXW11 HLA-DOB EIF6 ATP1A2 PRKCA ARHGAP35 HGH1 CHMP6 MARCHF4 PODN ELMO3 MVK MEIOB EHF INTS2 NFATC2IP MYRF GUCY1A1 TRAPPC2L AQP7 P2RX6 OPRD1 CD44 ZCCHC24 NR1D1 CEP170B TRAF4 RAB40B CYB561D1 ASB13 MLYCD IL17REL RPH3AL CLEC4G RAB12 MLXIP SF3A2 ADGRG1 TMEM163 SLC4A9 TLE3 ZBTB24 YWHAB STK4 ZNF212 NR5A1 DNASE1L2 LRP8 MAT1A HS3ST2 STAT5A SRCIN1 RCAN2 GSDMC DUSP19 COLGALT1 CACNG6 KDM2A ARHGEF25 SDC1 EXOC3L4 PLCD1 LTBR PMEPA1 TMEM47 SYNC ARFIP1 GPR132 DDB1 SRGAP3 TYK2 ST6GAL2 RND1 KLRG1 TOMM34 TSN FOXO4 ITGAL RNF220 GLI3 CACNA2D1 RIMBP2 SPATA16 POLH KLK10 PML SFXN2 COPA N4BP1 NEIL2 MLXIPL PTK2 CDK13 SLC7A4 SLAMF8 ADCYAP1R1 PFKP NRBP1 ERGIC3 VWF ITGA6 ADA MRPL4 ZNF444 SETD1A LRRC20 ANKRD13C ADAMTS6 NRSN2 ZNF205 UMPS MFAP3 SLC37A3 TESC GOLIM4 NOD1 TGFB1I1 ST8SIA2 CNNM1 TFAP2A RBM47 FBXO16 SALL2 TRIM8 GCC2 MIMS2 ZNF366 FGFR4 TNPO2 SAMD4B EPHA1 ERAP2 TAC1 ATAD2B MRPL54 MTMR12 LMAN2L CMTM5 AFAP1 LTO1 HK1 CSTF2 RIPK1 ERRFI1 CPNE3 PGD SCNN1B NKD1 VPS26B CACNB1 ATP8B2 RGS5 IL34 ATG9A MEST PLEC PILRA RBBP5 PI4K2A COL9A1 KCNJ10 FAM131B CCDC92 SERTM1 AP3M1 PLOD3 ZFP36L1 VIPAS39 ATP7A ADPRS NINJ1 FAM222B SGPL1 MPST LYNX1 APAF1 GFI1 PRKDC SPRYD3 QRFPR BID FBN1 DAPK1 GPR35 YTHDF3 CD276 FAHD1 WNT7B SLC25A29 SCARA5 COG3 KLHL33 ANXA6 SP1 DCAF5 HPX BCL2L1 NGB RORC APLP2 NCF4 TIMM22 AQP8 TMEM150C AGL TMEM151A MTFR1L SLC35B1 LMOD3 DCTN1 PELI3 ASF1B SHD ZNF683 NOP9 HOXC5 USP11 HBP1 PLEKHA1 ABL1 COXFA4 B4GALNT3 FAM222A ISLR CORO7 PRRC2C SLC35F1 LAIR1 CHST4 ALKBH3 ADAMTS15 CHIC1 KPNB1 FAM177A1 DNAJB2 CBX6 RFTN1 SDK2 GTF3C2 WDFY1 PRKAG1 APLP1 HIF1AN FAM76A SUCNR1 DISP1 ARHGAP20 MOCS1 FBLN1 GAS2L3 CCNDBP1 SIRT3 STRN3 OSBP2 KCNJ2 WNT2B ABCA3 VSIR CXCL10 LMNB1 CALM1 NKAIN2 AGO1 SACK1A PPP2CA PKN3 PDK4 GTSE1 RREB1 ZKSCAN4 FXYD6 URB2 TNS1 GPALPP1 ACLY SLC17A7 SIK2 SON MAOB DEXI PON2 HFE GNAI2 DONSON CTNNAL1 PRKCG TMEM200C ACAA1 PPT1 SMOC2 MAP3K7CL CLEC3A AFDN CD96 NPTN ALOXE3 ZBTB47 FAM120B HAUS5 GIMAP8 DNMT3A NUDT17 SCLY INSIG1 PPP1R1A RALGAPA2 PATZ1 DOP1B XYLT2 PNLDC1 IL5RA SV2B BIRC5 B9D2 PRKCE MTSS1 GRK3 DNAJC5 CD2AP KLHL18 KCNN2 LSG1 RCN3 TMEM185A CCR7 AHCY OGDH PCBP1 RCC2 SMUG1 COX15 MAVS CHD4 LIX1 C9 TTBK1 CELSR3 PINK1 CUL2 CDCA7L GLE1 STON1 ATP6V1F POLDIP3 ZNF704 SLC25A32 NUDCD1 DSEL GOLGA7B LOXL3 COL5A1 SACK1D AP3M2 GPRIN2 RAB3C AGFG2 EML5 GABARAPL1 TMEM127 SMG7 CBR4 PRELP FBXO41 MGAT4B KCTD21 KIF3C CDKN2D PRKAG3 ETV3 ASB8 SETBP1 SLC43A3 TOB2 YIF1A RPL7L1 GNB1 SURF4 RASSF4 ALDH3B1 B9D1 PFKFB3 GGCX GINS2 KIFC3 TMEM72 PJVK LMOD1 ZNF414 ZNF784 FLOT2 ASL DKC1 GC CYP2D6 SYNDIG1 SLC41A1 PIK3R5 NAV2 CGN ITM2C SPSB1 SEC61A2 DMPK S1PR1 PDE4D GDF6 FADS2 FBXW7 SLC6A6 GMDS CFL1 FAF2 SARDH KIAA1143 SIDT2 SCNN1A DPP3 GREM1 ATXN1L HK3 DPYSL5 CASKIN2 MGA UBE2D4 CD38 MSANTD2 PEX12 PBX3 ITIH1 CLUL1 BET1 WASL RELL1 MEIS3 PLA2G2F ELAVL1 NDRG1 VPS37C GRIPAP1 GPX3 LANCL1 DRC7 VAMP2 CATSPERH SMTNL2 POLR2H C1QTNF6 NAA11 XRCC3 SEC61A1 SLC35A2 SLC25A44 CIB2 SAPCD1 HTR2A IL16 RHBDD3 CREBL2 ABCF1 SLC25A19 SORL1 MIIP MRRF STAR PLA2G4F CSF1 LIG4 TMEM200B MAD1L1 PELI1 HNRNPF SLC35F3 TASOR2 RTF2 ENPP1 CYB5R5 NFE2L1 CBLN4 EDC3 LSM12 CCDC120 FOLH1 YEATS2 ERI3 SLC10A7 PHB1 TMBIM6 SIK1 BATF3 RHPN2 EDNRA CDC14B SCRN1 PTK7 GCLC FCN1 PGP STK38L N4BP2L1 MYL12B CASTOR1 GNS LIMCH1 GK5 PIMREG D2HGDH MTMR3 AMZ1 ARFGEF2 MGRN1 RMND5A DNAJB13 CELF6 IHH RARG GPAM CAPN6 TGIF2 NEURL4 UBAP2 SDHAF1 CNN2 CYTH4 BMX MIGA2 SFRP1 CHRDL1 SLA CNTN3 TMED9 DRC10 PPP2R2B EXOC7 SACM1L TGFBR2 MFAP2 SERTM2 POLR3H RGS16 MEOX1 RNF41 CSGALNACT1 BSDC1 SLC71A2 ZNF70 KIF3B INPPL1 IL10 HAS3 COL27A1 PLEKHO2 TRARG1 BET1L FMNL3 TMEM129 GALNT6 CLRN3 LOXL2 MAB21L3 ACO1 PDGFRA MALL CA5B EBF2 MON1B GID8 ING1 BAHD1 KREMEN1 PIGS ATG2A TKT MARK4 DPY19L4 SYNDIG1L POLA1 FAM193B VSTM1 SLC25A20 DNAJC11 PPP1R14D EFEMP1 STAC GTPBP2 MAFG GOLGA4 DYNC1I2 BBS4 TBC1D2 CRISP3 PITRM1 DDX39B NR2C2AP PACS1 PHC2 UTP23 ARL14EPL WNT3A BORCS5 FZD1 FAABTP TMEM266 MARCHF8 SLC35B2 ARHGAP36 EPHA8 MPP2 ZNHIT6 BMF ATAT1 ZNF311 DEAF1 PLEKHD1 PDE9A ADAMTS14 AZIN1 COMMD9 PLTP SLC6A17 VWA3B MOSPD1 MCL1 ATP2B3 PUDP TNIP3 SPATA2 PEG3 KANK2 ACCS CD22 B3GNT7 AZIN2 SCAMP2 NTRK2 ZDHHC7 INSYN2A RITA1 IFIT2 FBXW9 KCNJ6 PDE5A TMEM190 FOSL2 FNBP1 CD58 FBF1 PLRG1 AURKA KDM4A CORO2B TRPV3 ENSA ODAD4 RHCG STK10 ZCCHC14 GRPEL2 PLPPR4 ZNFX1 CLN6 NCDN KLF1 WDR18 FXYD5 ETS2 SNRPC LAT MICAL3 EFR3B TELO2 ZNF346 OGT ABHD1 RNF141 MAT2B EMILIN2 VAMP8 RAB5C SAMD13 RIBC2 YWHAE LDLRAP1 TUBB4A POMT1 FASN SMIM3 ZC3H7B SPIRE2 MAFF ZFYVE27 PDE6D GNG4 DHX58 ASXL1 SPATA13 PIK3IP1 GLYAT CACNA2D2 BAIAP2 SFXN1 CFAP97 SDF2L1 SEC14L6 TP73 RPRD2 NYAP1 KLC1 GNB2 LPAR3 CCDC42 CDC34 GRM4 TNFRSF1B PSEN2 SFTPA1 FBXL7 DENND3 CYP11B1 LMTK2 FOXA3 RIMS4 NDUFS6 MUL1 MC2R FCRL5 GLI2 RCAN1 MMP2 MARK3 SVIL PTGIS MAD2L1BP GON4L FGF22 TBC1D22A PASK LDLR RYBP AAR2 ADAMTSL2 TEX261 RPRD1B PAQR4 RGP1 EXOSC10 SNX33 EFCAB14 NCAN CHAD TMEM231 RFX1 BOC NCKAP5L FOXK2 TMEM120B ERG NPNT GART CEP97 ARSK HAND1 PLOD1 CDC14A ANXA5 ZFYVE21 ANKMY2 IL18R1 ORMDL2 KCNA6 PRRG1 STAT6 ENTPD6 REXO2 NUDT7 ATP13A2 GATA3 TMEM114 SLC47A2 LMAN2 TTLL4 ZNF362 ITPRIP PRKACB ZSWIM8 AKAP13 KCTD5 FAM149A CCNL2 PCDH1 ZKSCAN5 SPATA2L PEX19 CSRNP1 NES SMARCC2 CYB5B EDRF1 LAX1 WDR81 IRX4 WDR20 AK7 DNAAF3 DCAF7 GNAL KCTD15 CAMSAP1 HADHA GNL2 ANKRD54 GOT2 KANSL1 VPS39 CNBP NYNRIN CAMTA1 CPXM1 TAF5 LYPLAL1 LRCH4

Column: spectrum.01755-25-s0006.xlsx-Gene_target_BFV-miRNAs-Gene_symbol
Genes (241): MKNK2 PRKACA EHMT2 TBC1D2B ALKAL2 RLBP1 ARC NLE1 SCN4B MTX1 EP400 ZNF280B SLC31A2 PRKD2 ATG7 PTGIR MSL1 NR5A2 RAB5B STX3 S100A9 VEGFD PRDM10 GEMIN8 TOM1 NUMBL PLIN2 PAX2 BMI1 FAM13A UBE2J2 KLHL25 ASB10 FANCA JPH1 ABO HDAC1 ATP5PB RGS20 KRT80 TACR2 PLEK TRIM68 ACSL6 COX10 SLC12A7 GTF2A1 ADH4 RAD21 SIAH2 SUZ12 CLIC3 FGF14 IRX1 MKNK1 SCAF8 CRISPLD1 PLEKHA7 ALDH1L2 TSPAN13 YPEL4 ZNF142 THAP6 MYLK4 TCF25 MAP2K7 ZMIZ1 CHD1 TNFSF18 SAMD4A SLC17A5 ARHGEF7 MPRIP UBAC2 RBM17 WDR70 SPECC1L ADHFE1 MAEA MAGT1 WDR25 CHST12 LRRC75A SHROOM3 CPEB3 POPDC1 TAF5L ROCK1 PI4KB FUZ GINS3 ERBB2 ZNF382 STARD7 LSP1 PLXNA1 ASAP1 GGA2 GATAD2A KCNC4 FBXL18 CAPN5 TES FICD APBA1 TIMM8B TM9SF4 SLC35A3 LRRK1 NYX DEGS2 UNC119B CPEB4 VMAC DSG3 MPZL1 KCTD11 PPP4R1 ZSWIM3 SCRT1 SULT4A1 TRIM26 ARNT2 MFN2 HSDL1 NOTCH4 LZTS1 RSPH3 MAPKAPK5 PFKFB2 UNC93B1 CASP9 RAMP3 AQP2 KLHL29 MORN4 E2F3 KCNA2 BIVM SETD7 SCARB1 ADAMTS4 CXCL12 KCTD10 RNASE13 ADGRG3 CCDC9B PRLR SH3GLB1 TNNT1 LHX6 FHAD1 UTRN AMDHD2 SND1 FITM2 SFPQ CDC7 TOLLIP GPR156 PSORS1C2 DPYSL4 GML NTSR1 SEC14L1 WDR83OS TINF2 TNFSF8 EAPP PXN ARHGDIA PLAC9 RRP36 DHCR24 CCDC184 FAM219B ITPKC PDXDC1 ECI2 SLC25A11 PRDM4 KIF13A SCD MTNAP1 PTGDR2 RB1 CERS2 DNAJA3 IPO8 UBALD2 NFKBIA DNAJC9 CANT1 ABCF2 BTBD7 KLK1 SERPINA5 ZIC2 SEMA4C MMUT TRMT61A PDE1B PAQR3 ANKRD65 CDC25C DPF2 ATF3 MRPS2 UBE3B PACS2 AHR DAZAP1 EXOC6B SCAF11 SPOCK2 MLLT6 TEPSIN PLA2G3 DHTKD1 VARS2 TMCC2 NANOS3 TSSC4 LPO ZFAND3 ELP2 RRAGD DOK4 VEGFA RNPS1 MAK UBXN2B TAGAP EBF4 FABP9 PPTC7 ZC3H10 MAPRE2 PRDM2 SLC32A1 CAB39
